Source: Rummagene, which extracts columns of genes from supplementary tables. Genes are given as human symbols even where the study used another organism, and not in the table's order.

Genes (12): MAP3K10, TAOK2, MAP3K13, TAOK3, MAP3K9, MAP3K11, MAP3K21, MAP3K8, MAP3K20, TAOK1, MAP3K5, MAP3K6
Column: 12026_2023_Article_9401.nxml--Alternative_name
Caption: can use MAP3Ks to regulate the IFN level for an antiviral immune response. Table **2**  MAP3Ks targeting key molecules in IFN-I signaling pathwayMAVSMAP3K11UnclearMAP3K2ASK1NIKIRF3TPL2MAP3K3STING

Genes (8): STING1, MAP3K2, MAP3K8, MAP3K11, MAP3K5, IRF3, MAVS, MAP3K3
Column: 12026_2023_Article_9401.nxml--Host_targets
Caption: can use MAP3Ks to regulate the IFN level for an antiviral immune response. Table **2**  MAP3Ks targeting key molecules in IFN-I signaling pathwayMAVSMAP3K11UnclearMAP3K2ASK1NIKIRF3TPL2MAP3K3STING

Genes (20): MAP3K3, MAP3K21, MAP3K9, MAP3K7, MAP3K13, MAP3K8, MAP3K11, MAP3K5, TAOK1, MAP3K10, MAP3K2, MAP3K4, MAP3K1, MAP3K20, TAOK2, MAP3K14, TAOK3, MAP3K19, MAP3K12, MAP3K6
Column: 12026_2023_Article_9401.pdf-1-Table_1_Mechanism_of_MAP3Ks_regulating_activity_through_transcriptional_level_allosteric_regulation_and_post-translational_modification

Genes (6): MAP3K2, MAP3K11, MAP3K3, RAF1, MAP3K8, MAP3K5
Column: 12026_2023_Article_9401.pdf-3-MAP3Ks_involved

Paper: PMC10247270
